Paper: PMC6155161
Gene lists read by software from the paper's tables and supplementary files (Rummagene). Names were converted to human gene symbols, whatever the organism studied; row order is not kept.

Column: 41467_2018_Article_6349.nxml--DMPA
Caption: GRFT/CG FDIs did not alter the macaques’ vaginal pH; though as expected**2**  GRFT/CG FDI-induced changes in vaginal cytokines and chemokines in DMPA-treated and untreated macaquesAnalyteFGFCCL3CCL2IL-15HGFCXCL10CXCL9
Genes (5): CCL5, CXCL10, CXCL9, IL15, MIF

Column: 41467_2018_Article_6349.nxml--Unnamed_3
Genes (6): CCL2, CCL3, CXCL10, CXCL9, HGF, IL15
